Paper: PMC11460176
Source: Rummagene, which extracts columns of genes from supplementary tables. Genes are given as human symbols even where the study used another organism, and not in the table's order.

Column: 12885_2024_12975_MOESM6_ESM.xlsx-Sheet1-Correlated_Gene
Genes (97): AIMP2 ANLN ATAD3A AUNIP AVL9 CALU CBX3 CCDC86 CCM2 CCNE1 CCT6A CDC20 CDC45 CDC6 CDCA3 CDCA5 CDCA8 CENPA CENPW CEP55 CHCHD2 CTSV CYCS DDX56 DNAAF5 EIF2AK1 EIF3B EME1 ERCC6L FAM220A FASTKD4 FBXL18 FEN1 FIGNL1 FOXM1 GARS1 GET4 GNA12 GTSE1 HJURP HUS1 INTS1 KDELR2 KIF18B KIF23 KIF2C KIF4A KPNA2 LIMK1 LMNB2 LRRC59 LSM5 MALSU1 MELK MPLKIP MRM2 MRPS17 MRPS24 MTFR2 MYBL2 NCAPG2 NUDCD3 NUDT1 NUP42 P3H4 PKMYT1 PLEKHA8 PLK1 POLD2 POLR1F PPIA PPM1G PSMA2 PSMG3 PSPH RAC1 RAD54L RALA RECQL4 RNF216 RPA3 RUMY2 SAPCD2 SEC61G SPHK1 STEAP1B TACC3 TPX2 TRIP13 TTYH3 UBE2S UHRF1 USP42 VOPP1 WIPI2 YWHAG ZMIZ2
